Source: Rummagene, which extracts columns of genes from supplementary tables. Genes are given as human symbols even where the study used another organism, and not in the table's order.

Genes (7): TWNK, HTT, ATXN3, DMPK, JPH3, ATXN7, ATXN1
Column: 1414-431X-bjmbr-51-8-e7566.nxml--Disorder
Caption: **Table 1**  List of ncRNAs associated with different mechanisms underlying selected neurological disordersFMR1; FMR4DMPKATXN1ATXN3ATXN7ATXN8OS; ATXN8JPH3P2X7HTTGenes involved with inflammationSOD1 and othersLis1Inflammation, neural processing

Paper: PMC6002137
